Paper: PMC12589413 (part 3 of 3)
Gene lists read by software from the paper's tables and supplementary files (Rummagene). Names were converted to human gene symbols, whatever the organism studied; row order is not kept.

Column: 41598_2025_22584_MOESM2_ESM.xlsx-Supplementary_Table_S5-Supplementary_Table_S5_Results_of_differential_phosphorylation_analysis_in_batch_1_basal
Genes (729): AAK1, ABCB5, ABCF1, ABL2, ACAP2, ACIN1, ACLY, ACSL6, ACTL6A, ACTN1, ACTN4, ADAM17, ADD1, ADD3, ADGRL2, ADNP, AFAP1, AFDN, AFF4, AHNAK, AHNAK2, AKAP11, AKAP12, AKAP13, AKAP17A, AKT1, ALDOA, ALG3, AMPD2, ANLN, ANO6, ANPEP, ANTXR1, ANXA2, ANXA5, AP3D1, ARAP3, ARF4, ARHGAP12, ARHGAP21, ARHGAP23, ARHGAP24, ARHGAP29, ARHGAP35, ARHGAP5, ARHGEF11, ARHGEF17, ARHGEF6, ARMC10, ARMCX3, ARPP19, ASAP1, ASAP2, ASAP3, ASMTL, ATF7IP, ATL1, ATN1, ATP2A2, ATP2B1, ATP2B4, ATXN2, ATXN2L, AVEN, AVPI1, BACC1, BAD, BCKDHA, BCL2L13, BCLAF1, BET1, BICC1, BIN1, BLTP1, BMP2K, BNIP2, BOD1L1, BRD4, BRD8, BRD9, BSG, BUD13, BYSL, C1orf198, C1orf52, C2CD5, CALD1, CALU, CAMK2D, CAMSAP2, CANX, CARHSP1, CARMIL1, CAST, CAV1, CAV2, CAVIN1, CBARP, CBX3, CCAR2, CCDC86, CCDC9, CCM2, CCZ1, CD248, CD44, CDC42EP1, CDC42EP3, CDC42EP4, CDCA8, CDH11, CDK11B, CDK12, CDK13, CDK14, CDK16, CDK17, CDK2, CDS2, CEBPZ, CETN2, CFL1, CHAMP1, CHD1, CHD2, CHD3, CHD4, CHPF2, CIC, CKAP4, CLASP1, CLASP2, CLDN11, CLK3, CLNS1A, CNN3, CNOT12, CNP, COIL, CPD, CSN2, CSTF2T, CSTF3, CTNNA1, CTNNBL1, CTNND1, CTPS1, CTPS2, CTR9, CTTN, CTTNBP2NL, DARS1, DAXX, DBN1, DBNL, DCBLD1, DDX1, DDX21, DDX42, DDX5, DENND4C, DGCR8, DHCR7, DHX16, DHX8, DKC1, DNAJC5, DOCK10, DOCK11, DOCK5, DOCK7, DPYSL2, DPYSL3, DST, DYNC1LI1, DYNC1LI2, DYRK1B, EDC4, EEF1B2, EEF1D, EEPD1, EHBP1, EHBP1L1, EHD2, EIF2A, EIF2B5, EIF3CL, EIF4B, EIF4E2, EIF4G1, EIF4G3, EIF4H, EIF5B, EMC4, EMD, ENO1, EPB41L1, EPB41L2, EPHA2, EPRS1, EPS15, EPS15L1, EPS8L2, ERCC5, ERCC6, EREG, ERGIC3, ETS1, F2R, FAM184B, FARP1, FBN1, FBN2, FCHO2, FHOD1, FILIP1L, FKBP15, FLII, FLNA, FLNC, FN1, FNBP1L, FNBP4, FOXC2, FOXK1, FRMD6, FUT8, FXR1, FYCO1, G3BP1, GBF1, GEM, GIGYF2, GIT1, GJA1, GLYR1, GOLGA4, GOLGB1, GOLM2, GORASP2, GPATCH8, GSK3A, GSTP1, GTF3C3, H1-5, HACD3, HDAC2, HDAC3, HDAC7, HDGF, HDLBP, HIRIP3, HLA-A, HLA-B, HLA-C, HMG20A, HMGA1, HNRNPA2B1, HNRNPC, HNRNPCL1, HNRNPLL, HNRNPU, HNRNPUL1, HRH1, HS1BP3, HSP90AA1, HSP90AB1, HSPA4, HSPA5, HSPB1, HTATSF1, HTT, IBTK, IFI16, IFI44L, IGF2BP2, IGF2R, IGFBP3, IGFBP5, IKBKG, IL1RAP, IMPDH2, INTS12, IQGAP1, IQSEC1, IRAG1, IRF2BP2, IRF2BPL, IRS1, ITGA4, ITPR3, ITPRID2, ITSN1, IWS1, JPH2, JPT1, KANK2, KHSRP, KIAA1549L, KIF23, KLC1, KLC2, KLHL22, KMT2A, KPNA2, KPNA3, KPNA4, KTN1, LARP1, LARP4B, LARP6, LARP7, LAS1L, LASP1, LEMD2, LEO1, LGALS1, LIG1, LIMA1, LMNA, LMNB1, LMO7, LPXN, LRPAP1, LRRFIP1, LSM14A, LTBP1, LUZP1, LYN, MACF1, MAN2A1, MAP1A, MAP1B, MAP1S, MAP2, MAP3K20, MAP4, MAP4K2, MAP7D1, MAPK1, MAPK3, MAPKAP1, MARCKS, MARCKSL1, MCM2, MCM3, MDC1, MECP2, MED1, MED24, MEF2A, MEPCE, MFAP1, MIA3, MKI67, MME, MORC2, MPHOSPH8, MPRIP, MSN, MTCL1, MTDH, MTMR1, MTSS2, MVD, MVP, MXRA5, MXRA7, MXRA8, MYBBP1A, MYCBP2, MYEF2, MYH10, MYH9, MYL6, MYLK, MYO18A, MYO1C, MYO1E, MYO9B, MYOF, NAA30, NAB2, NAP1L4, NAV1, NBAS, NBN, NCAPG, NCBP1, NDC1, NEK1, NEMF, NES, NEXN, NF1, NFIC, NIBAN2, NME2, NMT2, NOP56, NOP58, NPM1, NRDC, NUCKS1, NUCLEOLIN, NUFIP2, NUMA1, NUMB, NUP214, NUP98, OSBP, OSBPL3, OXR1, OXSR1, PABIR2, PAICS, PAK2, PALLD, PALM2AKAP2, PARD3B, PARN, PARP1, PAXX, PCM1, PCNP, PCNT, PCYT1A, PDAP1, PDCD4, PDCD5, PDE1C, PDE8A, PDHA1, PDS5B, PDXDC1, PEA15, PFDN4, PFKP, PGAM1, PGM3, PGRMC1, PGRMC2, PHF3, PHF6, PHIP, PHLDB1, PHRF1, PI4KB, PIEZO1, PLEC, PLIN3, PLS3, PNISR, PNKP, PNN, POGZ, POLD3, POLE2, POLR1F, POLR2A, PPFIA1, PPFIBP1, PPHLN1, PPIG, PPP1R12A, PPP1R9B, PPP6R3, PRCC, PRKAR1A, PRKAR2A, PRKCB, PRKCD, PRKD1, PRKDC, PRP4K, PRPF3, PRRC2A, PRRC2B, PRRC2C, PSEN1, PSIP1, PSMD1, PSMD2, PTGES3, PTMS, PTPN12, PUM1, PUS1, PXN, PYGO2, QSOX2, RAB12, RAB1B, RAB3B, RABEP1, RACGAP1, RAD50, RAI14, RALB, RALBP1, RALGAPA1, RANBP2, RANBP3, RAPGEF2, RB1CC1, RBBP6, RBM10, RBM12, RBM12B, RBM27, RBM33, RBM5, RBMS2, RBMX, RCC1, REEP3, RELCH, REPS1, RER1, RETREG3, RFC1, RFTN1, RHBDF1, RIC8A, RICTOR, RIF1, RNF20, RNF31, RPL14, RPLP0, RPLP2, RPP30, RPRD1B, RPS27, RPS3, RPS6KA3, RPS6KC1, RRAS2, RRP12, RSF1, RSL1D1, RYBP, S100A13, SAC3D1, SAFB, SASH1, SCAF11, SCAF8, SCAMP3, SCAP, SCARF2, SDAD1, SEC16A, SEC23IP, SEC31A, SENP7, SEPTIN2, SEPTIN7, SERBP1, SF1, SF3A1, SF3B2, SGIP1, SH3BP5L, SH3KBP1, SIPA1L1, SLC12A4, SLC12A6, SLC16A1, SLC16A3, SLC20A1, SLC20A2, SLC35A5, SLC35B2, SLC35G2, SLC38A1, SLC4A7, SLC66A2, SLC7A11, SLC7A6OS, SLC9A1, SLK, SLTM, SMARCA4, SMARCC2, SMN1, SNAP23, SNAPIN, SND1, SNRNP27, SNRNP70, SNTB1, SNX9, SON, SORBS3, SP100, SP110, SPAG9, SPATA31C2, SPG21, SPIRE1, SQSTM1, SRFBP1, SRPRA, SRRM1, SRRM2, SRSF10, SRSF11, SRSF6, SRSF9, SSB, SSH3, SSR3, SSRP1, STARD13, STARD9, STK10, STK3, STK39, STMN1, STRN, STUB1, SUN2, SURF6, SYNE1, SYNPO, SYNPO2, TACC2, TAF12, TAGLN, TAGLN2, TBC1D15, TBC1D5, TBX3, TCF4, TCOF1, TERF2IP, TFIP11, TGOLN2, THOC2, THOC5, THRAP3, THUMPD1, TJAP1, TJP1, TJP2, TLE3, TMCC1, TMEM230, TMF1, TMPO, TMX1, TNC, TNIK, TNS2, TOB2, TOP2A, TOP2B, TOR1AIP1, TP53BP1, TPBG, TPD52L2, TPI1, TPM4, TPMT, TRIM28, TRPS1, TSC2, TTC7A, TUBB, TUBB4B, TWIST2, UBA1, UBA52, UBAP2L, UBE2V1, UBE4B, UBR4, UFD1, UPF1, USP15, USP16, USP24, USP47, USP8, VAMP3, VCL, VCP, VCPIP1, VDAC1, VEPH1, VIM, VIRMA, VPS13C, VPS50, WAPL, WDHD1, WDR26, WDR44, WDR75, WIZ, WNK1, XPC, XPO4, YBX1, YTHDC1, YWHAB, YWHAE, YWHAG, YWHAQ, YWHAZ, ZBTB21, ZC3H11A, ZC3H13, ZC3H14, ZC3H18, ZC3HC1, ZCCHC17, ZEB1, ZFP36L1, ZFR, ZHX3, ZMYM4, ZNF106, ZNF318, ZNF502, ZNF687, ZRANB2, ZYX

Column: 41598_2025_22584_MOESM2_ESM.xlsx-Supplementary_Table_S5-Unnamed_1
Genes (730): AAK1, ABCB5, ABCF1, ABL2, ACAP2, ACIN1, ACLY, ACSL6, ACTL6A, ACTN1, ACTN4, ADAM17, ADD1, ADD3, ADGRL2, ADNP, AFAP1, AFDN, AFF4, AHNAK, AHNAK2, AKAP11, AKAP12, AKAP13, AKAP17A, AKT1, ALDOA, ALG3, AMPD2, ANLN, ANO6, ANPEP, ANTXR1, ANXA2, ANXA5, AP3D1, ARAP3, ARF4, ARHGAP12, ARHGAP21, ARHGAP23, ARHGAP24, ARHGAP29, ARHGAP35, ARHGAP5, ARHGEF11, ARHGEF17, ARHGEF6, ARMC10, ARMCX3, ARPP19, ASAP1, ASAP2, ASAP3, ASMTL, ATF7IP, ATL1, ATN1, ATP2A2, ATP2B1, ATP2B4, ATXN2, ATXN2L, AVEN, AVPI1, BACC1, BAD, BCKDHA, BCL2L13, BCLAF1, BET1, BICC1, BIN1, BLTP1, BMP2K, BNIP2, BOD1L1, BRD4, BRD8, BRD9, BSG, BUD13, BYSL, C1orf198, C1orf52, C2CD5, CALD1, CALU, CAMK2D, CAMSAP2, CANX, CARHSP1, CARMIL1, CAST, CAV1, CAV2, CAVIN1, CBARP, CBX3, CCAR2, CCDC86, CCDC9, CCM2, CCZ1, CD248, CD44, CDC42EP1, CDC42EP3, CDC42EP4, CDCA8, CDH11, CDK11B, CDK12, CDK13, CDK14, CDK16, CDK17, CDK2, CDS2, CEBPZ, CETN2, CFL1, CHAMP1, CHD1, CHD2, CHD3, CHD4, CHPF2, CIC, CKAP4, CLASP1, CLASP2, CLDN11, CLK3, CLNS1A, CNN3, CNOT12, CNP, COIL, CPD, CSN2, CSTF2T, CSTF3, CTNNA1, CTNNBL1, CTNND1, CTPS1, CTPS2, CTR9, CTTN, CTTNBP2NL, DARS1, DAXX, DBN1, DBNL, DCBLD1, DDX1, DDX21, DDX42, DDX5, DENND4C, DGCR8, DHCR7, DHX16, DHX8, DKC1, DNAJC5, DOCK10, DOCK11, DOCK5, DOCK7, DPYSL2, DPYSL3, DST, DYNC1LI1, DYNC1LI2, DYRK1B, EDC4, EEF1B2, EEF1D, EEPD1, EHBP1, EHBP1L1, EHD2, EIF2A, EIF2B5, EIF3CL, EIF4B, EIF4E2, EIF4G1, EIF4G3, EIF4H, EIF5B, EMC4, EMD, ENO1, EPB41L1, EPB41L2, EPHA2, EPRS1, EPS15, EPS15L1, EPS8L2, ERCC5, ERCC6, EREG, ERGIC3, ETS1, F2R, FAM184B, FARP1, FBN1, FBN2, FCHO2, FHOD1, FILIP1L, FKBP15, FLII, FLNA, FLNC, FN1, FNBP1L, FNBP4, FOXC2, FOXK1, FRMD6, FUT8, FXR1, FYCO1, G3BP1, GBF1, GEM, GIGYF2, GIT1, GJA1, GLYR1, GOLGA4, GOLGB1, GOLM2, GORASP2, GPATCH8, GSK3A, GSTP1, GTF3C3, H1-5, HACD3, HDAC2, HDAC3, HDAC7, HDGF, HDLBP, HIRIP3, HLA-A, HLA-B, HLA-C, HMG20A, HMGA1, HNRNPA2B1, HNRNPC, HNRNPCL1, HNRNPLL, HNRNPU, HNRNPUL1, HRH1, HS1BP3, HSP90AA1, HSP90AB1, HSPA4, HSPA5, HSPB1, HTATSF1, HTT, IBTK, ID1, IFI16, IFI44L, IGF2BP2, IGF2R, IGFBP3, IGFBP5, IKBKG, IL1RAP, IMPDH2, INTS12, IQGAP1, IQSEC1, IRAG1, IRF2BP2, IRF2BPL, IRS1, ITGA4, ITPR3, ITPRID2, ITSN1, IWS1, JPH2, JPT1, KANK2, KHSRP, KIAA1549L, KIF23, KLC1, KLC2, KLHL22, KMT2A, KPNA2, KPNA3, KPNA4, KTN1, LARP1, LARP4B, LARP6, LARP7, LAS1L, LASP1, LEMD2, LEO1, LGALS1, LIG1, LIMA1, LMNA, LMNB1, LMO7, LPXN, LRPAP1, LRRFIP1, LSM14A, LTBP1, LUZP1, LYN, MACF1, MAN2A1, MAP1A, MAP1B, MAP1S, MAP2, MAP3K20, MAP4, MAP4K2, MAP7D1, MAPK1, MAPK3, MAPKAP1, MARCKS, MARCKSL1, MCM2, MCM3, MDC1, MECP2, MED1, MED24, MEF2A, MEPCE, MFAP1, MIA3, MKI67, MME, MORC2, MPHOSPH8, MPRIP, MSN, MTCL1, MTDH, MTMR1, MTSS2, MVD, MVP, MXRA5, MXRA7, MXRA8, MYBBP1A, MYCBP2, MYEF2, MYH10, MYH9, MYL6, MYLK, MYO18A, MYO1C, MYO1E, MYO9B, MYOF, NAA30, NAB2, NAP1L4, NAV1, NBAS, NBN, NCAPG, NCBP1, NDC1, NEK1, NEMF, NES, NEXN, NF1, NFIC, NIBAN2, NME2, NMT2, NOP56, NOP58, NPM1, NRDC, NUCKS1, NUCLEOLIN, NUFIP2, NUMA1, NUMB, NUP214, NUP98, OSBP, OSBPL3, OXR1, OXSR1, PABIR2, PAICS, PAK2, PALLD, PALM2AKAP2, PARD3B, PARN, PARP1, PAXX, PCM1, PCNP, PCNT, PCYT1A, PDAP1, PDCD4, PDCD5, PDE1C, PDE8A, PDHA1, PDS5B, PDXDC1, PEA15, PFDN4, PFKP, PGAM1, PGM3, PGRMC1, PGRMC2, PHF3, PHF6, PHIP, PHLDB1, PHRF1, PI4KB, PIEZO1, PLEC, PLIN3, PLS3, PNISR, PNKP, PNN, POGZ, POLD3, POLE2, POLR1F, POLR2A, PPFIA1, PPFIBP1, PPHLN1, PPIG, PPP1R12A, PPP1R9B, PPP6R3, PRCC, PRKAR1A, PRKAR2A, PRKCB, PRKCD, PRKD1, PRKDC, PRP4K, PRPF3, PRRC2A, PRRC2B, PRRC2C, PSEN1, PSIP1, PSMD1, PSMD2, PTGES3, PTMS, PTPN12, PUM1, PUS1, PXN, PYGO2, QSOX2, RAB12, RAB1B, RAB3B, RABEP1, RACGAP1, RAD50, RAI14, RALB, RALBP1, RALGAPA1, RANBP2, RANBP3, RAPGEF2, RB1CC1, RBBP6, RBM10, RBM12, RBM12B, RBM27, RBM33, RBM5, RBMS2, RBMX, RCC1, REEP3, RELCH, REPS1, RER1, RETREG3, RFC1, RFTN1, RHBDF1, RIC8A, RICTOR, RIF1, RNF20, RNF31, RPL14, RPLP0, RPLP2, RPP30, RPRD1B, RPS27, RPS3, RPS6KA3, RPS6KC1, RRAS2, RRP12, RSF1, RSL1D1, RYBP, S100A13, SAC3D1, SAFB, SASH1, SCAF11, SCAF8, SCAMP3, SCAP, SCARF2, SDAD1, SEC16A, SEC23IP, SEC31A, SENP7, SEPTIN2, SEPTIN7, SERBP1, SF1, SF3A1, SF3B2, SGIP1, SH3BP5L, SH3KBP1, SIPA1L1, SLC12A4, SLC12A6, SLC16A1, SLC16A3, SLC20A1, SLC20A2, SLC35A5, SLC35B2, SLC35G2, SLC38A1, SLC4A7, SLC66A2, SLC7A11, SLC7A6OS, SLC9A1, SLK, SLTM, SMARCA4, SMARCC2, SMN1, SNAP23, SNAPIN, SND1, SNRNP27, SNRNP70, SNTB1, SNX9, SON, SORBS3, SP100, SP110, SPAG9, SPATA31C2, SPG21, SPIRE1, SQSTM1, SRFBP1, SRPRA, SRRM1, SRRM2, SRSF10, SRSF11, SRSF6, SRSF9, SSB, SSH3, SSR3, SSRP1, STARD13, STARD9, STK10, STK3, STK39, STMN1, STRN, STUB1, SUN2, SURF6, SYNE1, SYNPO, SYNPO2, TACC2, TAF12, TAGLN, TAGLN2, TBC1D15, TBC1D5, TBX3, TCF4, TCOF1, TERF2IP, TFIP11, TGOLN2, THOC2, THOC5, THRAP3, THUMPD1, TJAP1, TJP1, TJP2, TLE3, TMCC1, TMEM230, TMF1, TMPO, TMX1, TNC, TNIK, TNS2, TOB2, TOP2A, TOP2B, TOR1AIP1, TP53BP1, TPBG, TPD52L2, TPI1, TPM4, TPMT, TRIM28, TRPS1, TSC2, TTC7A, TUBB, TUBB4B, TWIST2, UBA1, UBA52, UBAP2L, UBE2V1, UBE4B, UBR4, UFD1, UPF1, USP15, USP16, USP24, USP47, USP8, VAMP3, VCL, VCP, VCPIP1, VDAC1, VEPH1, VIM, VIRMA, VPS13C, VPS50, WAPL, WDHD1, WDR26, WDR44, WDR75, WIZ, WNK1, XPC, XPO4, YBX1, YTHDC1, YWHAB, YWHAE, YWHAG, YWHAQ, YWHAZ, ZBTB21, ZC3H11A, ZC3H13, ZC3H14, ZC3H18, ZC3HC1, ZCCHC17, ZEB1, ZFP36L1, ZFR, ZHX3, ZMYM4, ZNF106, ZNF318, ZNF502, ZNF687, ZRANB2, ZYX

Column: 41598_2025_22584_MOESM2_ESM.xlsx-Supplementary_Table_S6-Supplementary_Table_S6_Results_of_differential_phosphorylation_analysis_in_batch_2_TGF-β_stimulation
Genes (958): AAK1, ABCF1, ABL1, ABLIM3, ACAP2, ACIN1, ACLY, ACSL6, ACTB, ACTL6A, ACTN4, ADAM17, ADD1, ADD3, ADGRA2, ADGRL2, ADNP, AFAP1, AFDN, AFF4, AHCTF1, AHDC1, AHNAK, AHNAK2, AKAP11, AKAP12, AKAP13, AKAP17A, AKT1, ALDOA, ALG3, ALKBH5, AMOTL1, AMPD2, ANAPC2, ANXA2, AP3B1, APBB1IP, ARAP3, ARHGAP1, ARHGAP12, ARHGAP17, ARHGAP21, ARHGAP24, ARHGAP29, ARHGAP35, ARHGAP5, ARHGEF10, ARHGEF11, ARHGEF17, ARHGEF2, ARHGEF28, ARHGEF6, ARID1A, ARMCX3, ARVCF, ASAP1, ASAP2, ATF7IP, ATL1, ATN1, ATP13A3, ATP2A2, ATP2B1, ATP2B4, ATP7A, ATP8A2, ATXN2L, BACC1, BAD, BAG2, BAZ1B, BAZ2A, BBLN, BBX, BCKDHA, BCL2L13, BCLAF1, BET1, BICC1, BICD2, BLTP1, BMP2K, BNIP2, BNIP3L, BOD1L1, BPTF, BRAF, BRD4, BRD8, BUD13, BYSL, C1orf21, C2CD5, CAAP1, CAD, CALD1, CALU, CAMK2D, CAMSAP2, CANX, CARHSP1, CARMIL1, CARS1, CAST, CAV1, CAV2, CAVIN1, CAVIN3, CBX3, CBX8, CCAR2, CCDC25, CCDC86, CCDC9, CCM2, CCNH, CCNL2, CCNY, CCZ1, CD44, CDC26, CDC42BPA, CDC42EP1, CDC42EP3, CDC42EP4, CDK11B, CDK12, CDK13, CDK14, CDK17, CDK2, CDS2, CDV3, CEBPZ, CEP152, CEP170, CEP43, CETN2, CFL1, CHAF1A, CHAMP1, CHD1, CHD3, CHD4, CHMP3, CHMP7, CHPF2, CIC, CKAP5, CLASP1, CLASP2, CLEC16A, CLIC1, CLK1, CLK3, CLNS1A, CNN3, CNOT12, CNP, COL16A1, COPB1, COPB2, CPD, CRYBG1, CRYBG3, CSN2, CSRP1, CSTF2T, CTNNA1, CTNND1, CTPS1, CTR9, CTTN, CTTNBP2NL, CUL2, CUL4B, CYBRD1, DAB2, DACT3, DAXX, DBNL, DCBLD1, DDB2, DDX1, DDX41, DDX42, DENND2A, DENND2B, DENND4C, DENR, DGCR8, DHCR7, DHX16, DKC1, DNAJC1, DNAJC2, DNMT1, DOCK10, DOCK5, DOCK7, DOP1B, DPYSL2, DPYSL3, DSN1, DST, DTNBP1, DYNC1H1, DYNC1LI1, DYNC1LI2, DYRK1B, EAF1, EDC4, EEF1B2, EEF1D, EEPD1, EHBP1, EHBP1L1, EHD2, EI24, EIF2A, EIF2B5, EIF2S2, EIF3CL, EIF4B, EIF4G1, EIF4G2, EIF5, EIF5B, EMC4, EMD, EML3, ENO1, ENSA, EP300, EPB41L1, EPB41L2, EPN1, EPN2, EPRS1, EPS15, EPS15L1, EPS8L2, ERBIN, ERCC5, F2R, FAM117B, FAM234A, FARP1, FASN, FCHO2, FGD1, FHOD1, FILIP1L, FKBP15, FLNA, FLNC, FNBP1L, FNBP4, FNDC3B, FOSL2, FOXK1, FRMD6, FRYL, FSIP2, FSTL1, FTO, FTSJ3, FUNDC2, FUT8, FYCO1, FYTTD1, G3BP1, GATAD2B, GBF1, GEM, GGT7, GIGYF1, GIGYF2, GIT1, GJA1, GLCCI1, GLI3, GNL1, GOLGA3, GOLGA4, GOLGB1, GOLIM4, GOLM2, GORASP2, GPATCH8, GPN1, GRAMD2B, GREM1, GRK2, GSTP1, GTF2F1, GTF3C3, GTF3C4, H1-5, HACD3, HDAC1, HDAC2, HDAC3, HDAC5, HDGF, HECW2, HELZ2, HIC1, HIRIP3, HIVEP2, HLA-A, HLA-B, HLA-C, HMG20A, HMGXB4, HNRNPA1, HNRNPA2B1, HNRNPA3, HNRNPC, HNRNPH1, HNRNPM, HNRNPUL1, HRH1, HS1BP3, HSP90AA1, HSP90AB1, HSPA5, HSPB1, HSPBP1, HSPD1, HTATSF1, HTT, HUWE1, HYCC1, IBTK, IFI16, IFIT3, IGF1R, IGF2BP2, IGF2R, IKBKG, IQGAP1, IQSEC1, IRAG1, IRF2BP2, IRF2BPL, IRS2, ITGA4, ITPR3, ITPRID2, ITSN1, IWS1, KANK1, KANK2, KCNJ8, KIAA1143, KIDINS220, KIF13A, KIF1B, KIF23, KIRREL1, KLC1, KLC2, KLHL22, KLLN, KMT2A, KPNA3, KPNA4, KRI1, KRT1, LARP1, LARP4B, LARP6, LARP7, LAS1L, LASP1, LATS1, LAYN, LEMD2, LEMD3, LEO1, LGALS1, LIG1, LIMA1, LIMCH1, LMNA, LMO7, LPIN1, LPXN, LRRFIP1, LRRFIP2, LSM14A, LUZP1, LYN, LYST, MACF1, MAN2A1, MAP1A, MAP1B, MAP1S, MAP2, MAP3K2, MAP3K5, MAP3K7, MAP4, MAP4K2, MAP4K5, MAP7D1, MAPK1, MARCKS, MARCKSL1, MAST2, MATR3, MBD2, MCM2, MCM3, MCRIP1, MDC1, MDFIC, MEAK7, MECP2, MED1, MED13, MED14, MED24, MEF2A, MEPCE, MFAP1, MIA3, MKI67, MME, MON1A, MORC2, MPHOSPH10, MPHOSPH8, MPRIP, MPZL1, MRPS17, MRTFA, MRTO4, MTCL1, MTDH, MTRES1, MTSS2, MVB12A, MVD, MVP, MXRA8, MYH10, MYH9, MYLK, MYO18A, MYO1C, MYO1E, MYO9B, MYOF, MYPN, NACA, NAF1, NAGK, NAP1L4, NAV1, NAV3, NCAPD2, NCAPG, NCBP1, NCK1, NCOA7, NCOR1, NCOR2, NDRG3, NECTIN3, NEK1, NELFE, NEMF, NES, NEXN, NF1, NFIC, NFIX, NFKBIE, NIBAN2, NIPBL, NKTR, NME1, NMT2, NOB1, NOC2L, NOL4L, NOL8, NOP2, NOP56, NOP58, NOTCH2, NPM1, NPR2, NR2C2, NRDC, NSFL1C, NUCKS1, NUCLEOLIN, NUFIP2, NUMA1, NUMB, NUP107, NUP153, NUP155, NUP214, NUP98, OCIAD1, OGA, OGFR, OPTN, OR14K1, OSBP, OSBPL3, OSBPL8, OSTM1, OTUB1, OXSR1, PABIR1, PABIR2, PAK2, PALLD, PALM2AKAP2, PALS1, PARD3B, PARG, PARN, PARP4, PATJ, PAXX, PBXIP1, PCF11, PCIF1, PCM1, PCNP, PCYT1A, PDAP1, PDCD4, PDCD5, PDE8A, PDGFRA, PDHA1, PDS5A, PDS5B, PEA15, PEAK1, PELP1, PEX14, PEX19, PFDN4, PGM2L1, PGRMC1, PGRMC2, PHF2, PHF3, PHF8, PHIP, PHLDB1, PHRF1, PI4KA, PI4KB, PIEZO1, PIH1D2, PIK3C2A, PKD2, PKM, PKN1, PKN2, PLEC, PLEKHO2, PLIN3, PNISR, PNKP, PNN, PNPLA2, POGZ, POLE2, POLR1F, POLR2A, PPFIA1, PPFIBP1, PPHLN1, PPIP5K2, PPP1R12A, PPP1R18, PPP1R9B, PPP6R1, PPP6R3, PRAG1, PRCC, PRKAR1A, PRKAR2A, PRKCD, PRKD1, PRKRA, PRP4K, PRPF38A, PRPF40B, PRRC2A, PRRC2B, PRRC2C, PRRX1, PSEN1, PSMA3, PSMD1, PSMD2, PTGES3, PTPN12, PTPN13, PTPN14, PUM1, PUM2, PUS1, PWP1, PXN, QSER1, QSOX2, RAB11FIP2, RAB11FIP5, RAB12, RAB23, RAB32, RAB34, RAB3B, RAB3GAP1, RABEP1, RABGAP1, RABL6, RACGAP1, RAI1, RAI14, RALBP1, RALGAPA1, RALY, RANBP2, RANBP3, RANGAP1, RAPGEF1, RAPGEF6, RASSF1, RASSF8, RB1CC1, RBBP6, RBIS, RBM10, RBM12, RBM12B, RBM33, RBM5, RBMX, RCC1, REEP4, RELCH, REPS1, RER1, RETREG2, RETREG3, RFC1, RFTN1, RGS19, RHBDF1, RIC1, RIC8A, RICTOR, RIF1, RIN2, RIPK2, RLF, RNF113A, RNF20, RNF31, RPL12, RPL23, RPL24, RPL27A, RPL28, RPL37, RPLP0, RPRD1A, RPRD2, RPS14, RPS6, RPS6KA3, RPS6KA4, RPS6KC1, RPTOR, RRAGC, RRAS2, RRBP1, RRP12, RRP1B, RRP8, RSF1, RSL1D1, RUNX1, S100A6, S1PR3, SAFB, SASH1, SCAF1, SCAF11, SCAF8, SCAMP3, SCAP, SCARF2, SCFD1, SDAD1, SEC16A, SEC23IP, SEC31A, SEC61B, SENP7, SEPTIN2, SEPTIN7, SEPTIN9, SERBP1, SETX, SF1, SF3A1, SF3B1, SF3B2, SFSWAP, SH2D4A, SH3BP5L, SH3KBP1, SHROOM3, SIPA1L1, SIRT2, SKIC2, SLC12A4, SLC12A6, SLC16A3, SLC1A5, SLC20A1, SLC20A2, SLC23A2, SLC25A1, SLC26A2, SLC35G2, SLC38A1, SLC4A7, SLC66A2, SLC6A15, SLC7A11, SLC7A6OS, SLC9A1, SLK, SLTM, SMARCA4, SMARCC2, SMC4, SMIM29, SMN1, SNIP1, SNRNP27, SNRNP70, SNTB1, SNX2, SNX29, SON, SOS1, SP100, SPAG9, SPEN, SPG21, SPHKAP, SPTAN1, SPTBN1, SQSTM1, SRCIN1, SRFBP1, SRPK1, SRPRA, SRRM1, SRRM2, SRSF1, SRSF10, SRSF11, SRSF9, SSB, SSRP1, STARD13, STARD3NL, STAT1, STBD1, STK10, STK11, STK3, STK39, STMN1, STRIP1, STRN, STUB1, STX4, STX7, SUMO1, SUN2, SUZ12, SVIL, SYDE1, SYNE1, SYNPO, SYNPO2, SYNRG, SZRD1, TAB3, TACC2, TAF12, TAGLN, TAGLN2, TALDO1, TANK, TASOR, TBC1D15, TBC1D2B, TBC1D5, TBC1D8B, TBX3, TCEAL3, TCF12, TCOF1, TCP1, TELO2, TERF2IP, TEX2, TFAP2C, TFE3, TFIP11, TGOLN2, THOC1, THRAP3, THUMPD1, TJAP1, TJP1, TJP2, TLE4, TLN1, TMEM40, TMEM45A, TMEM63B, TMF1, TMOD3, TMPO, TMX1, TNC, TNFRSF21, TNIK, TNS2, TOB2, TOMM20, TOMM70, TOP2A, TOP2B, TOR1AIP1, TOX4, TP53BP1, TPBG, TPD52L1, TPD52L2, TPI1, TPM4, TPMT, TRAPPC9, TRIM25, TRIM28, TRPS1, TRPT1, TSC1, TTC33, TTC7A, TUBA1A, TWIST2, TXLNG, UBA1, UBA52, UBE2O, UBE2V1, UBE4B, UBR4, UBR5, UFD1, UGDH, UPF1, URI1, USO1, USP10, USP15, USP20, USP24, USP34, USP47, USP5, USP8, UTP18, UTP3, UTRN, VAMP4, VAPB, VCL, VCP, VDAC1, VDAC2, VEPH1, VIM, VIRMA, VPS50, WAPL, WASHC2C, WDFY3, WDFY4, WDR20, WDR44, WDR75, WDR77, WIZ, XPC, YTHDC1, YTHDF2, YWHAB, YWHAE, YWHAG, YWHAH, YWHAQ, YWHAZ, ZBTB21, ZBTB7A, ZC2HC1A, ZC3H13, ZC3H18, ZC3HAV1, ZC3HC1, ZCCHC17, ZCCHC8, ZDHHC20, ZDHHC5, ZEB1, ZEB2, ZFC3H1, ZFP36L1, ZFR, ZFYVE19, ZHX3, ZMYM4, ZMYND8, ZNF106, ZNF148, ZNF217, ZNF22, ZNF318, ZNF547, ZNF609, ZNF687, ZNHIT3, ZRANB2, ZYX

Column: 41598_2025_22584_MOESM2_ESM.xlsx-Supplementary_Table_S6-Unnamed_1
Genes (959): AAK1, ABCF1, ABL1, ABLIM3, ACAP2, ACIN1, ACLY, ACSL6, ACTB, ACTL6A, ACTN4, ADAM17, ADD1, ADD3, ADGRA2, ADGRL2, ADNP, AFAP1, AFDN, AFF4, AHCTF1, AHDC1, AHNAK, AHNAK2, AKAP11, AKAP12, AKAP13, AKAP17A, AKT1, ALDOA, ALG3, ALKBH5, AMOTL1, AMPD2, ANAPC2, ANXA2, AP3B1, APBB1IP, ARAP3, ARHGAP1, ARHGAP12, ARHGAP17, ARHGAP21, ARHGAP24, ARHGAP29, ARHGAP35, ARHGAP5, ARHGEF10, ARHGEF11, ARHGEF17, ARHGEF2, ARHGEF28, ARHGEF6, ARID1A, ARMCX3, ARVCF, ASAP1, ASAP2, ATF7IP, ATL1, ATN1, ATP13A3, ATP2A2, ATP2B1, ATP2B4, ATP7A, ATP8A2, ATXN2L, BACC1, BAD, BAG2, BAZ1B, BAZ2A, BBLN, BBX, BCKDHA, BCL2L13, BCLAF1, BET1, BICC1, BICD2, BLTP1, BMP2K, BNIP2, BNIP3L, BOD1L1, BPTF, BRAF, BRD4, BRD8, BUD13, BYSL, C1orf21, C2CD5, CAAP1, CAD, CALD1, CALU, CAMK2D, CAMSAP2, CANX, CARHSP1, CARMIL1, CARS1, CAST, CAV1, CAV2, CAVIN1, CAVIN3, CBX3, CBX8, CCAR2, CCDC25, CCDC86, CCDC9, CCM2, CCNH, CCNL2, CCNY, CCZ1, CD44, CDC26, CDC42BPA, CDC42EP1, CDC42EP3, CDC42EP4, CDK11B, CDK12, CDK13, CDK14, CDK17, CDK2, CDS2, CDV3, CEBPZ, CEP152, CEP170, CEP43, CETN2, CFL1, CHAF1A, CHAMP1, CHD1, CHD3, CHD4, CHMP3, CHMP7, CHPF2, CIC, CKAP5, CLASP1, CLASP2, CLEC16A, CLIC1, CLK1, CLK3, CLNS1A, CNN3, CNOT12, CNP, COL16A1, COPB1, COPB2, CPD, CRYBG1, CRYBG3, CSN2, CSRP1, CSTF2T, CTNNA1, CTNND1, CTPS1, CTR9, CTTN, CTTNBP2NL, CUL2, CUL4B, CYBRD1, DAB2, DACT3, DAXX, DBNL, DCBLD1, DDB2, DDX1, DDX41, DDX42, DENND2A, DENND2B, DENND4C, DENR, DGCR8, DHCR7, DHX16, DKC1, DNAJC1, DNAJC2, DNMT1, DOCK10, DOCK5, DOCK7, DOP1B, DPYSL2, DPYSL3, DSN1, DST, DTNBP1, DYNC1H1, DYNC1LI1, DYNC1LI2, DYRK1B, EAF1, EDC4, EEF1B2, EEF1D, EEPD1, EHBP1, EHBP1L1, EHD2, EI24, EIF2A, EIF2B5, EIF2S2, EIF3CL, EIF4B, EIF4G1, EIF4G2, EIF5, EIF5B, EMC4, EMD, EML3, ENO1, ENSA, EP300, EPB41L1, EPB41L2, EPN1, EPN2, EPRS1, EPS15, EPS15L1, EPS8L2, ERBIN, ERCC5, F2R, FAM117B, FAM234A, FARP1, FASN, FCHO2, FGD1, FHOD1, FILIP1L, FKBP15, FLNA, FLNC, FNBP1L, FNBP4, FNDC3B, FOSL2, FOXK1, FRMD6, FRYL, FSIP2, FSTL1, FTO, FTSJ3, FUNDC2, FUT8, FYCO1, FYTTD1, G3BP1, GATAD2B, GBF1, GEM, GGT7, GIGYF1, GIGYF2, GIT1, GJA1, GLCCI1, GLI3, GNL1, GOLGA3, GOLGA4, GOLGB1, GOLIM4, GOLM2, GORASP2, GPATCH8, GPN1, GRAMD2B, GREM1, GRK2, GSTP1, GTF2F1, GTF3C3, GTF3C4, H1-5, HACD3, HDAC1, HDAC2, HDAC3, HDAC5, HDGF, HECW2, HELZ2, HIC1, HIRIP3, HIVEP2, HLA-A, HLA-B, HLA-C, HMG20A, HMGXB4, HNRNPA1, HNRNPA2B1, HNRNPA3, HNRNPC, HNRNPH1, HNRNPM, HNRNPUL1, HRH1, HS1BP3, HSP90AA1, HSP90AB1, HSPA5, HSPB1, HSPBP1, HSPD1, HTATSF1, HTT, HUWE1, HYCC1, IBTK, ID1, IFI16, IFIT3, IGF1R, IGF2BP2, IGF2R, IKBKG, IQGAP1, IQSEC1, IRAG1, IRF2BP2, IRF2BPL, IRS2, ITGA4, ITPR3, ITPRID2, ITSN1, IWS1, KANK1, KANK2, KCNJ8, KIAA1143, KIDINS220, KIF13A, KIF1B, KIF23, KIRREL1, KLC1, KLC2, KLHL22, KLLN, KMT2A, KPNA3, KPNA4, KRI1, KRT1, LARP1, LARP4B, LARP6, LARP7, LAS1L, LASP1, LATS1, LAYN, LEMD2, LEMD3, LEO1, LGALS1, LIG1, LIMA1, LIMCH1, LMNA, LMO7, LPIN1, LPXN, LRRFIP1, LRRFIP2, LSM14A, LUZP1, LYN, LYST, MACF1, MAN2A1, MAP1A, MAP1B, MAP1S, MAP2, MAP3K2, MAP3K5, MAP3K7, MAP4, MAP4K2, MAP4K5, MAP7D1, MAPK1, MARCKS, MARCKSL1, MAST2, MATR3, MBD2, MCM2, MCM3, MCRIP1, MDC1, MDFIC, MEAK7, MECP2, MED1, MED13, MED14, MED24, MEF2A, MEPCE, MFAP1, MIA3, MKI67, MME, MON1A, MORC2, MPHOSPH10, MPHOSPH8, MPRIP, MPZL1, MRPS17, MRTFA, MRTO4, MTCL1, MTDH, MTRES1, MTSS2, MVB12A, MVD, MVP, MXRA8, MYH10, MYH9, MYLK, MYO18A, MYO1C, MYO1E, MYO9B, MYOF, MYPN, NACA, NAF1, NAGK, NAP1L4, NAV1, NAV3, NCAPD2, NCAPG, NCBP1, NCK1, NCOA7, NCOR1, NCOR2, NDRG3, NECTIN3, NEK1, NELFE, NEMF, NES, NEXN, NF1, NFIC, NFIX, NFKBIE, NIBAN2, NIPBL, NKTR, NME1, NMT2, NOB1, NOC2L, NOL4L, NOL8, NOP2, NOP56, NOP58, NOTCH2, NPM1, NPR2, NR2C2, NRDC, NSFL1C, NUCKS1, NUCLEOLIN, NUFIP2, NUMA1, NUMB, NUP107, NUP153, NUP155, NUP214, NUP98, OCIAD1, OGA, OGFR, OPTN, OR14K1, OSBP, OSBPL3, OSBPL8, OSTM1, OTUB1, OXSR1, PABIR1, PABIR2, PAK2, PALLD, PALM2AKAP2, PALS1, PARD3B, PARG, PARN, PARP4, PATJ, PAXX, PBXIP1, PCF11, PCIF1, PCM1, PCNP, PCYT1A, PDAP1, PDCD4, PDCD5, PDE8A, PDGFRA, PDHA1, PDS5A, PDS5B, PEA15, PEAK1, PELP1, PEX14, PEX19, PFDN4, PGM2L1, PGRMC1, PGRMC2, PHF2, PHF3, PHF8, PHIP, PHLDB1, PHRF1, PI4KA, PI4KB, PIEZO1, PIH1D2, PIK3C2A, PKD2, PKM, PKN1, PKN2, PLEC, PLEKHO2, PLIN3, PNISR, PNKP, PNN, PNPLA2, POGZ, POLE2, POLR1F, POLR2A, PPFIA1, PPFIBP1, PPHLN1, PPIP5K2, PPP1R12A, PPP1R18, PPP1R9B, PPP6R1, PPP6R3, PRAG1, PRCC, PRKAR1A, PRKAR2A, PRKCD, PRKD1, PRKRA, PRP4K, PRPF38A, PRPF40B, PRRC2A, PRRC2B, PRRC2C, PRRX1, PSEN1, PSMA3, PSMD1, PSMD2, PTGES3, PTPN12, PTPN13, PTPN14, PUM1, PUM2, PUS1, PWP1, PXN, QSER1, QSOX2, RAB11FIP2, RAB11FIP5, RAB12, RAB23, RAB32, RAB34, RAB3B, RAB3GAP1, RABEP1, RABGAP1, RABL6, RACGAP1, RAI1, RAI14, RALBP1, RALGAPA1, RALY, RANBP2, RANBP3, RANGAP1, RAPGEF1, RAPGEF6, RASSF1, RASSF8, RB1CC1, RBBP6, RBIS, RBM10, RBM12, RBM12B, RBM33, RBM5, RBMX, RCC1, REEP4, RELCH, REPS1, RER1, RETREG2, RETREG3, RFC1, RFTN1, RGS19, RHBDF1, RIC1, RIC8A, RICTOR, RIF1, RIN2, RIPK2, RLF, RNF113A, RNF20, RNF31, RPL12, RPL23, RPL24, RPL27A, RPL28, RPL37, RPLP0, RPRD1A, RPRD2, RPS14, RPS6, RPS6KA3, RPS6KA4, RPS6KC1, RPTOR, RRAGC, RRAS2, RRBP1, RRP12, RRP1B, RRP8, RSF1, RSL1D1, RUNX1, S100A6, S1PR3, SAFB, SASH1, SCAF1, SCAF11, SCAF8, SCAMP3, SCAP, SCARF2, SCFD1, SDAD1, SEC16A, SEC23IP, SEC31A, SEC61B, SENP7, SEPTIN2, SEPTIN7, SEPTIN9, SERBP1, SETX, SF1, SF3A1, SF3B1, SF3B2, SFSWAP, SH2D4A, SH3BP5L, SH3KBP1, SHROOM3, SIPA1L1, SIRT2, SKIC2, SLC12A4, SLC12A6, SLC16A3, SLC1A5, SLC20A1, SLC20A2, SLC23A2, SLC25A1, SLC26A2, SLC35G2, SLC38A1, SLC4A7, SLC66A2, SLC6A15, SLC7A11, SLC7A6OS, SLC9A1, SLK, SLTM, SMARCA4, SMARCC2, SMC4, SMIM29, SMN1, SNIP1, SNRNP27, SNRNP70, SNTB1, SNX2, SNX29, SON, SOS1, SP100, SPAG9, SPEN, SPG21, SPHKAP, SPTAN1, SPTBN1, SQSTM1, SRCIN1, SRFBP1, SRPK1, SRPRA, SRRM1, SRRM2, SRSF1, SRSF10, SRSF11, SRSF9, SSB, SSRP1, STARD13, STARD3NL, STAT1, STBD1, STK10, STK11, STK3, STK39, STMN1, STRIP1, STRN, STUB1, STX4, STX7, SUMO1, SUN2, SUZ12, SVIL, SYDE1, SYNE1, SYNPO, SYNPO2, SYNRG, SZRD1, TAB3, TACC2, TAF12, TAGLN, TAGLN2, TALDO1, TANK, TASOR, TBC1D15, TBC1D2B, TBC1D5, TBC1D8B, TBX3, TCEAL3, TCF12, TCOF1, TCP1, TELO2, TERF2IP, TEX2, TFAP2C, TFE3, TFIP11, TGOLN2, THOC1, THRAP3, THUMPD1, TJAP1, TJP1, TJP2, TLE4, TLN1, TMEM40, TMEM45A, TMEM63B, TMF1, TMOD3, TMPO, TMX1, TNC, TNFRSF21, TNIK, TNS2, TOB2, TOMM20, TOMM70, TOP2A, TOP2B, TOR1AIP1, TOX4, TP53BP1, TPBG, TPD52L1, TPD52L2, TPI1, TPM4, TPMT, TRAPPC9, TRIM25, TRIM28, TRPS1, TRPT1, TSC1, TTC33, TTC7A, TUBA1A, TWIST2, TXLNG, UBA1, UBA52, UBE2O, UBE2V1, UBE4B, UBR4, UBR5, UFD1, UGDH, UPF1, URI1, USO1, USP10, USP15, USP20, USP24, USP34, USP47, USP5, USP8, UTP18, UTP3, UTRN, VAMP4, VAPB, VCL, VCP, VDAC1, VDAC2, VEPH1, VIM, VIRMA, VPS50, WAPL, WASHC2C, WDFY3, WDFY4, WDR20, WDR44, WDR75, WDR77, WIZ, XPC, YTHDC1, YTHDF2, YWHAB, YWHAE, YWHAG, YWHAH, YWHAQ, YWHAZ, ZBTB21, ZBTB7A, ZC2HC1A, ZC3H13, ZC3H18, ZC3HAV1, ZC3HC1, ZCCHC17, ZCCHC8, ZDHHC20, ZDHHC5, ZEB1, ZEB2, ZFC3H1, ZFP36L1, ZFR, ZFYVE19, ZHX3, ZMYM4, ZMYND8, ZNF106, ZNF148, ZNF217, ZNF22, ZNF318, ZNF547, ZNF609, ZNF687, ZNHIT3, ZRANB2, ZYX
